Gene lists read by software from the paper's tables and supplementary files (Rummagene). Names were converted to human gene symbols, whatever the organism studied; row order is not kept.

Genes (5): IRF1, ISG15, MAVS, RIGI, TRAF1
Column: cells-13-01165.nxml-Table_2-Protein_Name

Paper: PMC11240745
